Paper: PMC12694367
Source: Rummagene, which extracts columns of genes from supplementary tables. Genes are given as human symbols even where the study used another organism, and not in the table's order.

Column: polymers-17-03104.nxml-Table_2-Test_No; polymers-17-03104.nxml-Table_3-Test_No; polymers-17-03104.nxml-Table_4-Test_No
Genes (9): CRYBG1, SDCBP, ST14, CD82, ST13, DENND2B, KLF6, ST7, MMP11
